Paper: PMC11748578 (part 1 of 4)
Source: Rummagene, which extracts columns of genes from supplementary tables. Genes are given as human symbols even where the study used another organism, and not in the table's order.

Column: 13148_2025_1812_MOESM2_ESM.xlsx-STable3-Supplementary_Table_3_Differentially_expressed_genes_following_DAC_treatment_in_hypoxia_1_O2; 13148_2025_1812_MOESM2_ESM.xlsx-STable3-Unnamed_5
Genes (1867): RASGRF1, LMAN1, ASIC1, SYT11, AEN, SEMA6C, MRPS34, NCR3LG1, S100A8, SERINC1, IRX3, HMGB2, OSTM1, PAQR5, KIF2C, PCDHGB6, VWCE, BCL7A, ATP6V1C2, LRRC8C, SERPINH1, LCK, SMIM22, PADI2, TUBB4A, FOXO3, ZNF618, HK1, LBR, RENBP, BMP8B, GIPC3, MYEOV, NID1, PTGFRN, RTN2, CYB5B, TMEM176B, GAPDH, MRPS15, PRDM11, MUC2, TKTL1, TGM3, LDLR, CD22, RDH11, ZNF506, CPS1, FBXO2, EXOC3, FDFT1, ADCY7, B3GALT4, ADA2, LAT2, ADTRP, ATP8B3, CARD9, TBXA2R, CYGB, CSRNP1, POLD2, ZNF664, MPST, TDRD9, GPR141, TICRR, AK4, NKX6-3, MCM2, KCNAB2, CNTRL, PTGDR2, FRMD4A, ZNF302, P2RY2, MAPRE3, ABCA1, CTSB, HACD4, HAUS6, SAMD9, KATNAL2, ATG13, NADK, LARP1, CAPN12, CETP, SPON2, STAG3, PSORS1C2, QTGAL, MACROH2A1, F13A1, TRAP1, ZNF562, HLA-A, IQSEC1, SESN1, RBM14, CBX5, PLPP1, STARD9, ARHGAP25, PRAM1, RAD18, MUC1, LRRC75A, PMP22, ERI2, NCF4, ZNF292, ADAM8, SLC35E4, PTPRU, CIITA, CKB, MAPK6, TUBA1B, FZD3, SOHLH1, TPP2, PRDM8, SLC2A11, GLIPR2, LGALS3BP, DCAF4L1, S100P, ZMIZ1, DBNDD1, STMN1, IRF8, LMNA, NUS1, COX7A1, NCSTN, TIPARP, IFI30, FANCD2, SHANK1, AGPAT3, PRC1, IDH2, PEX5L, FAM219A, ERICH1, ZNF585A, NPTX1, SKA3, ALYREF, GPR84, ZBTB7B, BCL11A, MGAT4A, CWC27, TSPAN14, ASF1A, RIN2, EIF2S2, TSHZ1, AK1, ARL5A, ALDH3A1, NTNG2, CMTM7, SIRPG, SLC29A2, PTGES3L, ANKRD27, FKBP5, SSRP1, GABARAPL1, ZNF595, MEIOB, C6orf132, MYBPHL, SLC22A15, SLC43A3, ZNF354A, DHCR7, LPIN3, DAPK1, ZNF264, H2AJ, DNAH8, PTPRCAP, FBXO10, DMC1, ADCY3, GDPD5, ZNF300, BAIAP3, SYNGR3, FANCB, FGR, AOC1, POC1A, FDPS, PDK1, ZNF541, ANXA1, UACA, HPD, SPTBN2, SH3GLB2, RHOXF2B, SLFN13, PRRG4, PCDHGB4, BUB1B, FAM131A, PYCR1, DIAPH3, CLDN5, MAN2B1, PLIN2, TSPAN31, STIMATE-MUSTN1, CDCP1, CTH, MXRA7, KIF26A, SLC38A5, PLEKHA7, DNAH17, NUDT21, HYAL1, TOB1, CRLF2, MACF1, TSEN34, SLC30A3, CNTROB, GPAT2, ICAM3, FCER1G, PCYT2, WT1, IDUA, PCDHGA6, SH2D2A, LAPTM5, SLC43A1, PLIN5, DBF4, LRRC59, CMTM4, PYROXD2, LIMD2, FADS1, TRIM3, SEMA4A, EXOC3L4, ANPEP, PIGR, C1orf159, RNF139, MEF2D, ENO1, BLM, HDC, GLMP, MDM2, SUB1, PTMS, RHOB, MAGEA4, AURKB, ARHGAP5, PTGER2, CLN6, IL2RB, NFAM1, MZT2A, CLSTN3, MRPL37, TBC1D22A, CEP72, LRRC25, AGPAT2, CDR2L, ZNF750, DOT1L, ATG16L2, IDH1, EBP, ADAM11, ALDH1A3, FADS2, ZDHHC14, HSBP1L1, SCIMP, ASB2, ABTB1, KLHDC7B, SDC1, ARMCX3, ABCD1, KDM5B, PRMT7, PCDHGC4, RILP, ABCC1, EEPD1, PPP1R1B, S100A1, RASGRP2, SKP2, ARG2, ITGA11, POLR1B, CCL2, PCDHGA8, AFF3, MAD2L2, CD300A, GLT8D1, KIF14, ADAMDEC1, NCF1, PYGB, LILRB2, ADGRG1, MATN2, ARHGAP22, DSC2, ADAMTS7, PNPT1, HK3, CACNB3, CDKN1C, RTL10, LRG1, CIT, ERFE, CAT, ICAM2, AHRR, RASGEF1A, ADAMTS1, OIP5, TSPOAP1, OSBPL9, SLC26A9, PCDHGA2, VSIG4, ADPRH, CD33, H2BC12, PCDHGA3, CHRM5, YEATS2, VWA1, STAB1, PCDHGC5, FAM135B, SYNPO, CENPU, CORO6, ZNF772, TGFA, PGF, RECQL, FAM9C, MVP, SYNJ2, SCHIP1, IER5, RAI1, SRCIN1, MKRN3, LAG3, ETV4, GFI1, IFIT3, COPE, PFDN5, HCN3, APOE, TRIM72, PCDHGA5, SLC48A1, KCNK17, TIMM10B, SDS, ZNF404, KNTC1, BCL2L1, SLC25A36, WNT7B, NFATC4, PAQR8, TGFBR2, SPIB, LIG4, GALNT12, ZNF107, TMEM135, TNFRSF10A, CCNA2, NUP107, EPOR, CRIP2, BCL2, ASGR2, CD276, OAS1, MAST3, FYB1, PGM3, RIPOR2, JAML, TRIM16, EXTL3, CCDC159, RANBP1, MIMS1, IL2RG, EPPK1, ACCS, MTFP1, LEPROTL1, ACSS2, TAS1R3, SLC4A3, SRSF7, BCAT1, MUSTN1, SLC66A3, TOGARAM2, ZNF75A, CHD7, F2, ELN, TARBP1, CRLF3, CA2, GCNA, SORL1, PUS7, NTRK1, RASD2, EPB41L2, ERLIN1, PGAM1, ST6GALNAC4, LGALS3, HPSE, BRSK1, TM6SF1, B3GNT7, ZNF655, NEIL3, FUZ, CAMP, MEP1A, PPP1R16A, MLXIPL, SLC22A23, ZBTB47, ABCA7, SERPIND1, RNF207, PIEZO1, TMEM145, GIPC1, ENSA, NR5A1, GSDME, DPY19L4, MXD4, MT1H, ALAS1, ZFYVE28, NBR1, EPS8L2, CD6, SNX21, EDEM2, TAP1, NREP, NAMPT, HDHD5, ACE, YPEL2, PTPN14, FOXO1, INKA2, SPATA21, ZNF219, MDGA1, GGT1, RNASE1, MYC, ERG28, MAOA, IRGQ, SDC3, CLUH, NSD2, ANKH, LY96, HEXIM1, S100A16, CD3D, IL13RA1, FIBCD1, ZNF528, RAD51C, TMEM119, RCN3, ITIH4, SH3PXD2A, LMNB2, ADAMTS4, ANO9, PCDHGA11, PITRM1, BLMH, CRISPLD2, DAZL, GPER1, ABLIM3, LZTFL1, MACC1, UBB, ARHGAP45, HOXA11, IDI1, LSM8, MTF2, XBP1, CYB561A3, SLC25A45, SREK1IP1, CHST4, MTCL3, SLC28A3, NES, DNAH10, DNASE2, ALPK3, IL7R, CTU1, ADGRB1, OTOF, PLEKHG4, VSIG10L, ANXA6, RFC1, RNF144A, KIR3DL3, DDX39A, PKP3, NAA16, TLR8, TGFBI, PLCB1, NME3, LY6K, IRF2BP2, MTHFD2, OCSTAMP, PPME1, CNTNAP1, HR, CD72, S100A9, CDC50A, RAP1GAP, ICAM4, MAPK15, MIMS2, YEATS4, SSTR2, CDT1, MAGED2, NUDT8, POLR2B, RHOXF2, FLVCR1, NIBAN3, FCGBP, FLT1, GBA1, APH1B, ESYT2, CREB3L3, ADM2, RGS3, MAP1A, TMT1A, TFRC, STK40, MSL2, CUL7, ORC1, DDX21, SH3TC1, SLC39A8, VAC14, KCNE3, SPEG, SLC5A3, PTGDS, TREM1, CPT1C, GPHN, NDC80, PHLDA3, HLA-B, SUPV3L1, PPIH, NRBP2, PLA2G4C, MVK, MVD, ACVRL1, PLCXD1, FCGRT, PSMG4, ZNF467, CSNK1G2, SLC1A5, EBF4, IQCB1, CD59, NXT2, QPCT, RREB1, CPT1B, AACS, HSD17B7, DENND2B, ELOVL5, NBDY, BAHCC1, SNN, CNKSR3, FGFR3, GLMN, CLEC10A, S1PR3, PPARD, CRIM1, NUDT7, SMPD1, CFAP92, SKIL, MMP25, TIFA, MAP4K1, PCDHGB2, SEMA6B, NECTIN4, UNC13B, PLK1, TAX1BP3, PHLDB1, IL6R, RASAL1, SLC22A4, CRACDL, CD3G, DOK3, SLC16A1, ZNF222, CFP, EPB41L3, C1RL, SCARB2, SCARB1, PSRC1, B4GALT2, NUMBL, SC5D, SEC61A2, MTURN, SNTB1, ADAMTSL4, SHISA7, PIF1, EIF4A2, B4GALT5, SLC7A6, H2BC5, SCD, ZNF439, SAMHD1, ARHGAP31, WDR12, TTC7A, CTF1, BNIP3, XPNPEP2, ARG1, CENPI, ABHD12, PLPP7, BCR, PAGE5, TRIM47, TMEM263, PALM2AKAP2, ITSN1, MT1G, IQCJ-SCHIP1, ENC1, GMPS, SAPCD1, SEMA4G, UBXN10, SYTL3, CACFD1, GOLPH3L, ROGDI, RHOC, ELOVL6, KLHDC8B, ERO1A, SERBP1, TGFB2, H2AC6, VSIR, ZC3H12C, CHRNE, CEBPG, PRSS36, ERRFI1, HGFAC, DAGLA, DHRS9, FPGT-TNNI3K, DTNA, TIMP2, TNRC18, RAB7B, PADI4, C2, GPI, POLD4, DAZAP1, AIM2, DLGAP4, FCHSD2, PCDHGA1, BMF, PRKCD, SIDT2, ZNF211, RESF1, EMP2, SUSD1, PIM2, APOL6, NKAPL, ATF5, CD9, MAFG, CMYA5, SLC44A2, FAM8A1, LCNL1, TUBB6, SVOP, FPR1, SLFN12, JARID2, NEIL1, GSPT1, NLRC4, MMAB, FERMT3, CD177, MACROD1, KCTD9, PDLIM1, SERPINA1, STMN3, GPR162, VN1R1, ALOX5, SIRPB2, GLUL, SIGLEC9, ALDH1L2, MTSS1, PPM1M, LDHD, GP1BA, ADORA3, PROK2, DENND1A, SELENOW, CHST13, FBXO16, BRPF1, THEM6, CARM1, CLMB, S100A6, KCNQ5, GMIP, NUCKS1, RASD1, RNASEH2B, SPINT1, PRF1, CHI3L2, SCAMP5, HILPDA, MSLN, ANK1, PTPRF, METTL17, GPX3, ZBTB38, TRANK1, PIWIL2, FARSA, DEGS2, MSN, BEND5, DLEU7, MPP3, EBF3, TMEM132A, LEO1, MT-ND6, JDP2, KCNH2, DLGAP5, SYNPO2L, TNFRSF10B, PFKFB4, MAEL, ACLY, PRR11, TREM2, CAMSAP1, GPR18, GRK2, CDK15, IFI16, MTA1, ARHGEF2, XRCC3, SPNS3, RET, ERBB3, EIF4EBP1, PASK, TDRD6, QSOX1, FN1, HP, PCNX2, C10orf105, ATAD5, FLNC, PHYHIP, ZFP36L2, FAR2, USP35, TIMP1, ERVFRD-1, ULK2, WBP1L, NMB, DUSP4, SLC29A3, MYO18B, LAMB2, ALDH2, UBE2O, TRIM11, FABP5, PAICS, SUSD2, RABAC1, VIL1, INSIG1, DDX11, CAMK1D, SERPINF1, CPEB4, TERT, MANEAL, KIT, CAVIN1, LAX1, LAMB3, RBMX, SUN2, ARHGAP21, SSH1, CTSZ, CYP51A1, SYNC, TRIM22, ZNF808, EPAS1, PRICKLE1, CLEC11A, SCML2, IFI6, B3GNT3, PCDHGC3, KRT80, PTPN21, ZNF366, PTGIR, DCP1B, STAP1, OAF, MAPK14, GFOD1, ELL2, BMP1, ARTN, MARCHF2, STRIP2, ZNF846, DHCR24, NYNRIN, HYAL2, MYO7A, ERCC2, LGALS2, EAF2, CLU, PCDHGA7, SLC9A1, MMP19, UBE2S, MATK, H2BC21, PTPN9, RGS12, WWOX, NHSL3, MTSS2, KAT2B, KCNMA1, CSMD1, FAM124A, GPX1, RPL36AL, DLX4, NFKBIA, IL21R, FLNB, MCAM, SAT2, ASPSCR1, DBF4B, PCDHGA12, CYP1A1, ZMAT5, HID1, PSAT1, SLC11A1, IRS2, FSTL5, IGLON5, PHETA1, CTNND1, OTP, LYST, AKNA, CLN5, OPTN, METAP2, HLA-DRA, OLFML2A, CD101, ABCA2, N4BP1, CAPS, LXN, ANO7, NOP58, CLDN19, SGSH, ACY3, GDI1, SEPTIN9, CEL, MMP9, KRT79, ARAP3, MGAT3, LRRD1, IFRD2, FUT4, CDH23, AP1G2, TCF20, UROC1, TBX21, AEBP1, PLCD3, VASN, LRTM2, SYNPO2, UHRF1, LSS, BCL3, PRSS8, KIF17, CTSH, IGSF6, MYD88, ASAH1, COL4A2, GNLY, LPXN, LAPTM4A, ZNF22, SMCHD1, LZTS1, PLEKHO1, SLC29A1, PTMA, ABCB4, SPRY1, CKM, TM2D3, INHBA, TTBK1, KRT8, APMAP, KCTD3, PI4K2A, TBC1D30, SLC9A7, FOXA1, SLC27A3, NCR3, RCOR2, SLFN12L, PCDHGB5, FUCA1, ARPC2, PCLAF, CCNDBP1, MRPS6, KIF22, GRIN2D, CBFA2T3, SELENBP1, PLD3, NGLY1, ADRB2, GMNN, FDXR, FBXO6, NEU4, TRIQK, ALDOC, PANK3, HSF4, GPR68, SELENOI, STARD10, FASN, MUC4, DISP2, SMIM11, S100B, PIKFYVE, CKS2, NUP62, SLC1A4, TDRD12, ADCY9, SELENOM, ADGRD1, SUV39H1, KANK2, WNT11, DENND3, SELPLG, ACTA2, IQGAP3, NAV3, SLC38A1, MPZL1, ACAT2, SLC25A1, EGLN1, DLG5, EEF1A2, LONRF1, TFB1M, ZNF598, SLC13A5, EPHA2, NWD1, SLC22A31, DDX18, HADH, CCPG1, CKAP5, GBE1, ZNF514, NRP2, ECI1, DNAAF5, RARG, XRCC2, LRRC58, THOP1, VSTM2L, DNMT3B, MS4A7, LEP, ARMC5, MYH14, B3GNT5, HNRNPU, HOXA9, TMEM127, CD37, IFITM3, PGK1, ZNF550, ABAT, GTSF1, TIGD7, DENND2D, CCDC9B, LIN9, FUS, AK2, KDM5D, UNK, ISYNA1, LRP8, PCDHGB1, PCDHGA9, CNKSR2, TRIB3, SLC37A2, DDX43, PPIA, DUSP7, KIR2DL4, CLCN6, TJP3, JUP, SHISA2, WDR13, ADAMTS10, FOLR1, DHRS11, TPP1, ARHGEF3, SLC17A7, LY6E, BAIAP2, MOV10L1, CYP2F1, MMP2, NASP, TPI1, TASL, GAB1, LIN54, CLPB, KIR3DL1, TOP2A, PROCR, ZNF432, ATP1B2, SLC1A7, F2RL3, SLC43A2, CITED2, SLC25A35, DNHD1, DDR1, PKD1, CD14, ZFTA, MYADM, PCDHGB7, GHRL, TMEM200A, GABBR1, PUS1, IL18, MFSD6, MAGEB1, NSDHL, MYG1, JAK3, CD74, TNFAIP3, RAD51D, MTDH, NFKBIL1, TMEM150B, ABHD8, SPACA6, SRC, ZNF513, ADCY4, RPS27L, MCRIP1, ID2, NSUN4, GLO1, IRAK3, SIPA1L2, ZNF117, UBE2F, MAFA, ZFR, SLC66A2, FERMT1, CHIT1, PTBP1, PAX8, ZNF229, DMD, ORAI2, KIAA0040, QPCTL, TMC4, DUT, OAS3, TNFRSF4, ANGPTL6, HHIPL1, TOMM20, KL, GSTM2, AXL, FBLN1, SPPL2B, BST2, NUCB2, LMNB1, GALNT2, SCPEP1, FUT7, SNCG, HYI, SLC7A10, AARS1, ESAM, SIPA1, NCK2, PLXDC2, PPIC, CHML, PNMA5, BTBD19, FPR2, RXFP1, GDF15, LONP1, PLXNA2, NTN1, ITGB7, CCNG1, PSTPIP2, MAP1LC3A, LRP1, TEAD3, ACOT7, SYNGR2, PLAAT3, BCL6, ESPL1, DGKG, FLT3, HPRT1, DDO, CRAT, SPINT2, H2AC11, CPQ, CNTNAP4, KIR3DL2, WFIKKN2, ABCA10, TMEM97, MAP3K12, ANLN, SMC4, TMIGD2, IL32, YPEL3, RASA4, XK, HK2, IL9R, NPL, CCL1, TLN2, TYROBP, CLIC1, TRIM13, PTX4, SMPD3, ACACA, PLS1, KRT86, PRAME, ADAMTS14, ELOVL4, PTPRS, QSER1, LONRF2, H1-0, LDHA, DQX1, PRDM1, CENPV, SMPDL3B, SNRPD3, BTBD2, C5AR1, KDF1, NELFA, TRPM5, SPTBN1, ITIH1, TGM2, BRD3OS, SIGLEC10, ACSL4, BCAR1, KRT81, IARS1, MZB1, ADARB1, IDS, ZGRF1, CYB5R1, SYNCRIP, CKAP2, NDRG2, DTL, SNRPB, IQSEC3, ITGB4, TRA2B, SPIRE2, CTSA, EVPLL, PKP4, CAPN5, SV2A, TMEM175, RAB32, WHRN, CXCR3, CCR3, SLC14A1, INPP5J, CMKLR1, DGKH, CTXN1, LBHD1, C5AR2, ARL11, AP3B1, CDC42EP3, PCK2, RDH10, SARAF, TUBA1A, ITPR3, SPIN4, HRAS, BARD1, NLRP1, CEP83, GAL3ST2, FAM162A, CYP27A1, CDKN1B, HOXA13, E4F1, SPSB2, CD68, MRPL2, SINHCAF, ACP3, ARHGAP18, PLIN4, SH3BP2, PRIM1, TCOF1, TBC1D3F, ADCY6, PNLDC1, PLD4, SIT1, CENPE, CD48, YARS1, IGLL1, METRNL, TIPE1, MAGEB2, ACSL3, ZSCAN30, THEMIS2, GPR34, SNAP47, PABPC1L, PCDHGB3, MEX3D, CD36, AMMECR1, NRIP1, AGAP2, ATL1, TPD52, H1-2, TNFRSF10C, DYRK1B, AGT, SDSL, IGDCC4, WWC1, GAS2L3, ATP7B, C1S, PCDHGA4, AGRP, ABTB2, SQLE, ZYX, PHF14, NDC1, ZSCAN4, LIG1, BCAS1, RNF24, TMEM14C, TMEM154, TP53I3, ATF4, KCNA3, NPEPL1, HTRA3, ZFP36L1, PIK3R2, TEX15, RPUSD4, SERHL2, RAPGEF3, SH3BGRL, STON2, SLFN5, GAL, RAD54L, MOCOS, VLDLR, POLRMT, TK1, MYRF, CILP2, ETS1, SOX13, USP48, COL9A2, MYO5C, SIGLEC1, TP53INP1, ERVH48-1, CPNE4, MSH5, NRG4, DARS1, CASS4, CASP2, GABRE, FOXO6, XPOT, PAK1, CENPW, ACP5, UPF1, MEIS3, PRPS2, RTL6, SLFN11, TMPRSS9, CDC6, IPCEF1, ACSL6, IL18BP, KIAA0513, IPMK, CALHM2, CUEDC1, IQCN, FLVCR2, HSH2D, SPPL2A, PSD3, CCNH, MRPL58, MYOM1, FSCN1, KIRREL3, GNS, BMI1, PRAG1, HLA-DQB1, COL1A2, BRCA1, CROT, CALHM3, NCOR2, TTC24, KIAA1614, TBC1D13, B2M, ALOX15, TTC7B, HORMAD1, ITGAV, ERV3-1, VAMP2, CDKN1A, SLCO4C1, GATA1, SYPL1, DENND1B, ZNF395, PANK1, MAP3K4, FGD3, TAMALIN, ANKRD65, SULF2, NPTXR, EDA2R, CASKIN2, RAB44, MEI1, DNAAF9, SNRPA, TLE5, YBX1, LPIN1, MSH2, TEX30, TTLL5, GRN, HYCC1, ATP1B1, DLAT, ARRDC5, CDIP1, WDR27, PDIA2, SGPP1, SIGLEC14, PTPRH, ACADVL, ZNF572, NAV1, ADAM28, USP54, CNKSR1, ACSBG1, PRDM10, HPS5, SLC8B1, USP31, ABCB10, SLC16A3, ACP2, LRRC37A3, HMGCR, IL10RA, ZNF134, NSMF, ZNF282, SLC7A1, NCF2, PIK3R6, HAL, ARSD, MAP4K2, SRP72, SBK1, SSBP2, DCAF4L2, BACE1, AIFM2, ARRDC4, NIBAN1, PLEKHH1, PPP2R3B, CHST15, RHOV, BCKDHA, LHX4, LOXL4, TNFAIP2, NECTIN1, GPR35, GPT2, CENPH, GBP5, SLA, SSC5D, ANP32B, TCN2, MSC, DRC8, NOLC1, GAPT, MMP15, CYP2W1, AQP7, NDST2, CD248, COL7A1, CD4, SAE1, MORC2, PSAP, SMG9, CCRL2, PLK2, AGAP1, MPI, CTSD, LTC4S, FBXO32, HGF, TREML2, FBP1, ISG20, SHQ1, SLC25A20, USP20, NOTCH3, DNAJB2, PPARG, LBH, SLC26A6, TCF23, CCDC18, YPEL5, SPAST, MYBL2, PALM, ARHGEF40, POLQ, PILRA, XAF1, DNA2, HROB, SYNJ2BP, CAPN15, JAG1, NKD2, SF3B5, LACC1, ZNF350, FMR1NB, COL18A1, MDFIC, PDE7A, DOCK3, RTL5, ITPRIPL2, BAX, NCALD, SCARF1, TTC9, PLXNB1, HMGCS1, TACC2, CDC25C, RSL24D1, ENTPD1, CYFIP2, CYRIA, CHFR, MYO10, PCDHGA10, GABARAP, CRELD2, KLHL24, LAS1L, MB, POLR1A, GJB7, WDHD1, TOM1, UTRN, GZMM, TNS2, FUBP1, MAZ, KTN1, ZNF274, TUFT1, PYM1, DST, MT1M, ZNF155, TPPP, CEP20, PXK, PDHA1, CHEK1, TBC1D3B, GPT, OXR1, HLA-DMA, SLC2A3, NUSAP1, C3, ABCC4, PLTP, RUVBL2, PTP4A3, MND1, STARD8, SORCS2, EVI2B, ARHGAP17, PRMT1, PTH2R, IGFLR1, TMEM138, EVA1B, MTBP, DNAJA3, INSIG2, CDK18, ARHGEF18, PNP, SELENON, NTSR1, TFDP1, ARSA, SPTLC3, SPAG5, BORA, GDE1, MS4A4E, KRT17, ZER1, COL1A1, ARL6IP5, NEFH, STS, ZC3H4, CDA, LILRB4, SLC67A1, OXCT2, HTT, ALDOA, SORD, SCN9A, TAS1R1, SIMC1, DESI1, NUCLEOLIN, SASH3, COMMD7, ZNF532, BCL9L, FAXDC2, DIS3L, MT2A, SALL2, DDN, ADA, THBS1, SYN1, MTM1, TUBA3D, NABP2, SNRPF, CD70, STK26, MCM6, PRMT5, LTB, STARD4, SLC20A1, RAB33A, HSPA2, ZFYVE16, ARHGEF10L, TMEM156, CEP57, PPIF, SLCO4A1, EPHA1, SFXN5, PDGFRB, MIF, CD5, ANAPC1, ZMAT3, DES, WDR45B, WDR26, PHGDH, SSTR3, DLX3, TCAF2, HMGB1, MAP4, PLEKHF1, KIF21B, NT5E, COL27A1, L1CAM, MYB, FANCA, CELSR3, IL24, TSGA10, PPP1R16B, WBP1, SLC8A2, ESF1, SASS6, KLHDC4, LZTS2, CEACAM21, MSMO1, MASTL, DMTN, ITGA4, HSPB7, CDCA7, LTBP3, CEP152, MXRA8, RSPO1, APLP2, SLC52A3, EXOSC8, PGP, FAM107B, NRROS, CHLSN, TLR4, HLA-C, PM20D2, EIF4H, PLPPR3, SRPK1, SIN3B, ATF7IP2, CEBPD, BIN1

Column: 13148_2025_1812_MOESM2_ESM.xlsx-STable3-Unnamed_6
Genes (1865): FDPS, OSBPL9, TUBA1A, RASGEF1A, MACF1, TK1, KCNE3, PEX5L, EBF4, SAMHD1, RPUSD4, METAP2, SLC5A3, POLD4, FIBCD1, ISG20, FBLN1, SLC66A3, ATAD5, CYB5R1, H2AC11, FYB1, IL9R, CHLSN, CELSR3, SH3BGRL, SIPA1, EVA1B, NAA80, IRF8, MXD4, SCARF1, SSC5D, CDKN1B, SLC27A3, FPGT-TNNI3K, BMP8B, HR, MYH14, BCR, NABP2, HOXA9, RAI1, MAP3K4, FOXO6, TOP2A, CRISPLD2, PGF, SPAG5, IRS2, ANP32B, AGPAT2, PKP4, GPAT2, ZSCAN30, BEND5, MRPL2, CTSH, TNFAIP3, ITPR3, SSH1, STARD8, NPTXR, CUEDC1, MANEAL, BCL2, LOC400499, VWCE, CLN6, CD300A, CMTM4, ADCY3, SPIB, H2BC21, TDRD12, LAG3, LMAN1, ADGRD1, LEPROTL1, KLHDC7B, SF3B5, CMTM7, PCDHGA5, EPOR, MTA1, DDX43, VLDLR, POLRMT, ZNF562, PLK1, SPACA6, ANKH, MND1, SPSB2, MYRF, SLC1A5, SLCO4A1, PADI2, BRCA1, KLHDC4, ACVRL1, TREM2, RTN2, LTBP3, ARAP3, KANK2, INHBA, SIDT2, LZTFL1, NKAPL, TMEM200A, PDHA1, CDA, TBC1D13, DENND2B, SESN1, QSOX1, MUC4, DESI1, IDS, TMEM145, RCN3, KDM5D, SLC43A3, CHRM5, CUL7, GOLPH3L, CHML, LRG1, ITGB7, CCNDBP1, TTC24, XAF1, KL, MRPS34, BCL2L1, MTURN, PRDM11, SORL1, EGLN1, STMN3, TAS1R3, HAUS6, YBX1, ID2, PCDHGA7, TPPP, TIMM10B, SGPP1, YPEL2, B3GNT3, CLEC10A, POLQ, PPIC, IL21R, NGLY1, CAMK1D, PRAG1, ARL11, LAS1L, CTXN1, DOK3, PHLDA3, BCL9L, AQP7, SLC8B1, ICAM3, CENPI, TUFT1, TSGA10, BCL7A, HTT, STK40, RPL36AL, CHST13, PLIN4, SSBP2, SLC26A6, ARHGAP22, GCNA, NPL, TP53I3, MEX3D, FMR1NB, PNPT1, RIPOR2, PLD4, PTP4A3, FDXR, CEP72, MUSTN1, PCDHGC4, PIGR, MAPK6, TRAP1, PRPS2, KIR3DL1, TMEM176B, ENSA, GGT1, NWD1, ABTB1, HGF, RNF207, RDH11, ID1, ADCY7, SMPDL3B, NOTCH3, DBNDD1, ATG13, MAPK14, DOCK3, ALOX15, SLC52A3, CARM1, VAMP2, MAP1LC3A, TMEM263, LAX1, DHCR24, DENND1A, CALHM3, MYEOV, ZMAT3, LOC102723553, ARHGAP31, TLR8, MYG1, ZC3H4, TMC4, CD248, XRCC2, OXR1, PCDHGB2, PTPN9, SIRPB2, IL7R, DNAH10, STAB1, KAT2B, TM6SF1, ZFP36L2, SPIN4, APH1B, ARHGAP17, CD36, ANKRD65, TAP1, MCRIP1, MAZ, LSS, CDT1, ITPRIPL2, GSPT1, NOP58, BST2, H1-2, ZBTB7B, F13A1, ETV4, PRC1, CHI3L2, C1S, NUS1, YPEL5, SNTB1, IL13RA1, ZNF618, TRANK1, HDHD5, NUP62, PPARD, GATA1, H1-0, MSC, TIPE1, ZNF467, GABARAPL1, CNKSR3, TYROBP, ANGPTL6, GHRL, FGFR3, HDC, LBR, KIF14, ACSS2, AGAP2, SYNPO, ZNF506, SH3BP2, GAS2L3, COL7A1, FN1, HPSE, LRRC25, RNASEH2B, HPRT1, LAPTM4A, UNC13B, KIF22, SCPEP1, ADAM8, ARHGEF10L, LGALS3, CCDC18, ZNF107, CYGB, TSPAN31, SLC48A1, SSRP1, CPT1B, DDX18, SCN9A, ST6GALNAC4, S100A9, DNASE2, PTPN14, MYO18B, SSTR2, MAGEA4, SALL2, STRIP2, NAA16, IFI30, SUV39H1, SYPL1, PCDHGA8, SLC9A1, PPP2R3B, TRIM11, ESF1, RILP, KDF1, TFRC, KIRREL3, ZNF75A, CCL2, LRRC37A3, ACACA, TRPM5, CD74, CROT, ORAI2, KNTC1, MMAB, DLGAP4, WWC1, DNAAF9, TCOF1, DEGS2, YPEL3, BIN1, LIG1, PSRC1, KRT79, GAL, HSPB7, PLCXD1, MYO7A, ALAS1, PI4K2A, PCDHGA6, NADK, RENBP, MT2A, PXK, DOT1L, PAQR5, RGS3, CD37, HNRNPU, TLR4, PAQR8, BCAR1, BCAS1, CLPB, NUP107, KIAA0513, HHIPL1, DHRS9, ZGRF1, SYNC, B3GNT5, GLMP, ADAMTS7, SLC29A3, SPINT2, ALYREF, AGRP, DARS1, ADAMTS4, CASKIN2, CPS1, ECI1, NEIL3, LRRD1, PILRA, DST, GP1BA, CASP2, BLMH, NTSR1, ITGA11, MEIOB, PMP22, SAMD9, CKS2, CORO6, DLEU7, MSLN, LAT2, SV2A, SERHL2, LY96, RHOXF2, ACCS, PTGIR, KIF2C, NFKBIL1, ADCY4, SELENOW, ELL2, FLVCR2, RBM14, MAPRE3, DBF4B, SLC66A2, ANO9, PHGDH, ZNF750, LRP1, PADI4, KIF21B, HLA-DRA, TDRD6, NAV3, SPON2, PIKFYVE, LY6K, PRSS36, SULF2, BUB1B, TLE5, BTBD19, CDCP1, PTGDR2, LDHD, CYP2F1, AGAP1, SRCIN1, ZNF439, ICAM2, ZFTA, TPP1, TERT, GDPD5, NDST2, THEM6, ACAT2, KTN1, UNK, MEIS3, H2BC12, ARHGEF3, SEC61A2, TRIM72, DHCR7, CDK15, MAP3K12, ZNF808, TMEM14C, MS4A4E, IL32, PCDHGC5, COL27A1, MDFIC, USP20, ALDH1A3, NELFA, FUT4, FGD3, CD5, GLO1, SLC44A2, AP3B1, RSPO1, DUT, TBX21, ZNF655, ZNF222, TGFBR2, S100B, SPEG, SNAP47, CAPN12, CNTNAP1, ALDOC, HROB, FAM162A, TUBB6, OAS1, ACY3, PHETA1, CYB5B, SHANK1, PFKFB4, PTGES3L, TMEM154, ARG1, NIBAN3, FGR, LONRF1, SFXN5, ARSD, OTOF, MAN2B1, CBFA2T3, CRLF2, ANXA1, ARL5A, GRIN2D, HORMAD1, DNAJA3, PCDHGB7, PLPP1, OSTM1, FLT1, LIMD2, MXRA8, ERVFRD-1, TGFB2, SPRY1, ORC1, ERI2, FAR2, DISP2, LEO1, CLU, SLC25A20, FABP5, HLA-C, VIL1, MYC, EVPLL, MTF2, SLC39A8, ULK2, CHFR, SYNPO2, INPP5J, FAM124A, RAB44, RHOV, SCIMP, DLGAP5, MAFA, NRG4, RDH10, HYAL2, ARHGAP18, IRGQ, LMNB2, MYB, MEF2D, RASA4, TUBA3D, DSC2, RREB1, TFDP1, ATP1B2, MVK, F2RL3, ABCA2, AIM2, HSH2D, GARS1, TSEN34, FBXO6, LZTS2, MEI1, KIT, SLC16A3, PLTP, NOLC1, MYO5C, WDR26, B3GNT7, CCNA2, ARHGAP21, LYST, QPCT, LIN54, PAK1, AEN, ERV3-1, ESYT2, CTU1, PCDHGA11, GABBR1, NCSTN, MRPL37, FANCA, ITSN1, NFKBIA, ADAMTS10, CNTROB, ATL1, NUCLEOLIN, ATG16L2, LTC4S, CPNE4, XPOT, ARG2, IQSEC1, ASPSCR1, IDI1, ZNF846, SELPLG, ZNF350, SERINC1, NR5A1, DDN, LEP, DNAJB2, AKNA, ZC3H12C, SEMA6C, SLFN11, CDC50A, PTPN21, CDKN1A, CACFD1, ARL6IP5, ACADVL, PTX4, USP31, GPR84, CDC6, COL18A1, SHISA2, EAF2, GPR141, THEMIS2, PYROXD2, LRP8, HSD17B7, APOE, BRSK1, NCF1, SERPINA1, ENO1, ZNF550, HCN3, SUSD1, PGM3, MYADM, TMIGD3, ELOVL6, FASN, ERBB3, L1CAM, SLC1A4, CENPH, GAB1, ACTA2, PYCR1, CDCA7, SCAMP5, SPATA21, HID1, WHRN, ZNF292, DAPK1, NFATC4, SGSH, BLM, WDR27, GABRE, CENPV, SLC17A7, IFRD2, PPP1R16A, CPEB4, DUSP4, PLXNA2, PTGFRN, DQX1, GDF15, RHOC, PTPRU, PTH2R, TRIQK, PLK2, IFIT3, SLFN13, MUC1, SC5D, CWC27, BMP1, RPS27L, BARD1, SLC7A6, COL1A2, ADCY9, ASB2, TPI1, IER5, SPIRE2, TSPAN14, LONP1, ABHD12, LHX4, KCNMA1, PYGB, COL1A1, PCNX2, ACOT7, EPHA1, RAPGEF3, TREM1, TCF20, SLC29A1, ADARB1, PRF1, SNRPB, CNKSR1, CD276, DDO, MSL2, BAHCC1, CDR2L, PDLIM1, PPIH, DGKG, EPPK1, TRIM47, TRIM13, LDHA, ARHGEF40, TOGARAM2, CEACAM21, DES, SHQ1, HMGCS1, PAICS, LOXL4, GSDME, KCNH2, GIPC3, SELENON, SEMA4A, CASS4, IRAK3, WNT11, PCDHGA9, ADAMTS14, ANPEP, MCAM, HK2, ZNF22, NEIL1, MAEL, TRIM16, BRPF1, SLFN12, KIAA0040, ARHGAP45, KCNK17, ASIC1, DDX21, PCDHGB1, UBXN10, FCGBP, EVI2B, SLC28A3, RCOR2, FARSA, MAST3, PSORS1C2, MCM2, BCAT1, KATNAL2, ABCC4, CD59, ZBTB38, IDUA, EBF3, ERVH48-1, FOXO1, EIF2S2, CEP152, VASN, CXCR3, SCD, GLMN, POLR2B, CHST4, LZTS1, ZNF528, ZNF211, TCN2, VWA1, ABLIM3, RTL10, TPP2, ZMIZ1, RNF139, DNA2, NLRP1, CYP1A1, FUCA1, MOV10L1, HYCC1, RESF1, MTSS2, H2AC6, ZNF155, ATP7B, RAD54L, YEATS4, KIF26A, HADH, PSTPIP2, MOCOS, C6orf132, LCK, PGP, NPTX1, GMNN, CNTRL, MAGEB2, LGALS3BP, IDH2, TASL, ERFE, CEP83, PCDHGA4, TRA2B, CRELD2, RAD18, NRROS, PM20D2, SLC7A1, CIT, IFITM3, FLVCR1, TMEM175, LAPTM5, PLEKHA7, PRR11, KRT86, FUT7, AK2, DENND1B, PRSS8, ISYNA1, CSRNP1, LAMB2, ESPL1, FRMD4A, DDX39A, FAM9C, ERRFI1, ARHGAP25, MAP4K2, SYNCRIP, CHEK1, POC1A, SLC7A10, ABHD8, PROCR, MLXIPL, NDC1, H2BC5, PSMG4, ARPC2, HK1, GMIP, ANK1, FBXO32, TRIB3, GPR34, CMKLR1, QTGAL, SLC25A45, TMT1A, ARHGEF2, WDHD1, RAB32, TACC2, GDI1, GLUL, BAX, MIMS2, MMP9, SARAF, SYNGR3, PRDM1, CYP27A1, USP54, LMNA, FANCB, TLN2, SCARB2, RHOXF2B, ZER1, SIMC1, SOHLH1, MAOA, ADPRH, SERPIND1, ELN, SIRPG, DPY19L4, ERO1A, DLX4, ACLY, ZNF541, MXRA7, POLR1A, IGLL1, MAPK15, PCK2, F2, CA2, SORCS2, SERPINF1, SQLE, PLEKHG4, NUDT21, BAIAP2, SKP2, PCYT2, CITED2, FOXA1, ADAMDEC1, UBE2S, NUSAP1, PRMT7, MYD88, DNHD1, CDC42EP3, GALNT12, PANK3, AHRR, CRAT, FCER1G, CKAP5, DNMT3B, TMEM135, CD48, EEPD1, PIF1, CLCN6, PRAME, IGFLR1, PLIN2, SLFN12L, SLC2A11, SUN2, COMMD7, CAMP, TSPOAP1, KRT8, ATP8B3, DCAF4L2, SLC1A7, TBC1D3H, JDP2, CYP2W1, S100A1, DCAF4L1, EXOC3, SPNS3, TRIM3, DUSP7, ALDOA, C1RL, MSN, SINHCAF, ZNF395, HSPA2, CYP51A1, IL18, PLAAT3, SELENOI, TBC1D22A, ALDH2, B2M, SUPV3L1, NTRK1, MMP2, ATF4, DENND2D, CD3D, IQSEC3, SOX13, CDKN1C, RASD2, CMYA5, SH3GLB2, GFI1, PNP, RGS12, CD4, MARCHF2, ALPK3, FAM131A, NECTIN1, TOMM20, WBP1, POLD2, C1orf159, STIMATE-MUSTN1, ETS1, HPS5, NUDT7, TIMP2, CSMD1, PRMT1, CHIT1, FBXO16, S100A8, ALDH1L2, CTSA, THOP1, RFC1, SERBP1, HMGCR, SPPL2B, SNN, CTH, PLXDC2, AURKB, ATP6V1C2, PTPRF, MAP4, ZNF598, PHF14, TP53INP1, SKIL, VSIG4, XRCC3, SLC22A15, TGFBI, RHOB, TNS2, TSHZ1, GIPC1, HLA-B, ZNF513, ADTRP, SSTR3, ZNF664, IL2RB, SLC16A1, ZFYVE16, NDC80, ACSL6, CLUH, RECQL, C10orf105, EDEM2, DLX3, FAM107B, XK, SPPL2A, CKAP2, RNF144A, GRK2, UBB, ABCB4, ANXA6, NES, ITGA4, PTMS, DMC1, MUC2, MT1M, PSAP, ZMAT5, RAD51C, SLC25A35, ZNF354A, S100A6, SHISA7, PKD1, CREB3L3, TEX30, FLNC, CARD9, NCK2, ERLIN1, INSIG1, CDK18, SLC22A23, UTRN, ELOVL5, EMP2, NID1, JAG1, LRRC8C, MATN2, ZBTB47, LILRB2, DNAH17, SVOP, HRAS, ARHGEF18, JAK3, FUZ, GLT8D1, ZNF134, CAMSAP1, KLHL24, SNRPD3, DMD, DCP1B, SCARB1, IQCB1, CDH23, COL9A2, CRACDL, NEU4, GPT, LPIN3, TTC7A, MB, ITIH1, NCALD, CHST15, METTL17, HSF4, SDC3, KCTD3, B3GALT4, SYNJ2, PYM1, LPXN, MFSD6, TIGD7, ZNF572, RAB33A, SAE1, GPR35, HTRA3, IL10RA, LMNB1, PRMT5, NCF2, PTGER2, SREK1IP1, KIF17, PSAT1, KIR3DL3, SIN3B, CD22, TBXA2R, NRP2, ABCA7, SIGLEC1, EXOC3L4, CALHM2, CKB, PRICKLE1, CD101, GBE1, LRTM2, CHD7, NLRC4, SDS, PPME1, STAP1, KRT80, CEP57, AMMECR1, VAC14, ACP3, BCL3, IRF2BP2, IQGAP3, ACSBG1, SLFN5, FAM135B, CAPS, VSIR, CD70, SRSF7, KCNAB2, TIFA, PRKCD, GPI, NCR3LG1, CDC25C, NECTIN4, RASGRF1, PLCB1, TGM3, CRLF3, ATF5, ZDHHC14, TNFRSF4, C5AR1, STK26, PLEKHF1, PLPP7, ERG28, SIT1, BCKDHA, FSCN1, HOXA13, STS, TUBA1B, ERCC2, C2, NHSL3, GPR68, BNIP3, ARHGAP5, MZT2A, SMPD1, SLC2A3, RIN2, HK3, LDLR, CACNB3, BRD3OS, S1PR3, MYBL2, HACD4, ITGB4, AARS1, EIF4H, MMP19, SYT11, HSBP1L1, FUS, EPB41L3, ABCA1, STAG3, GFOD1, NKX6-3, NKD2, SERPINH1, GPX1, APOL6, LBH, PGK1, KIR2DL4, FCHSD2, MAD2L2, RBMX, UPF1, CLIC1, SLC9A7, RASD1, SBK1, GBA1, OTP, ARSA, PTBP1, JARID2, FSTL5, LRRC75A, WFIKKN2, LBHD1, CIITA, PTPRH, ELOVL4, BMF, FDFT1, OPTN, ANO7, SLC4A3, NUMBL, SLA, RNASE1, RNF24, SMCHD1, LGALS2, TNFRSF10B, FAXDC2, PLEKHH1, LIG4, FOLR1, TPD52, CEP20, PPIA, ADAMTS1, PHYHIP, LONRF2, HGFAC, SCML2, FOXO3, NIBAN1, PLPPR3, SMG9, GAPT, MTDH, TNFAIP2, CRIP2, APLP2, LARP1, TAS1R1, PTGDS, INKA2, CTNND1, TTC9, ADAM28, CCR3, MRPL58, PGAM1, TMEM150B, IL18BP, HILPDA, DBF4, SDC1, PSD3, PCDHGA12, NBR1, CETP, ZNF585A, GJB7, STON2, ANLN, EXTL3, GNLY, CD177, MYO10, ASF1A, SIPA1L2, PTPRCAP, CAPN15, GSTM2, CDIP1, DDR1, AOC1, TNFRSF10A, SRC, IDH1, AACS, SIGLEC9, GALNT2, RTL5, PPIF, ARMCX3, TGM2, SYNJ2BP, AFF3, ATF7IP2, CENPE, UBE2O, PRRG4, RTL6, SLC29A2, PAX8, SUSD2, SPAST, TREML2, CCNG1, STMN1, NSUN4, IL6R, HLA-A, ADAMTSL4, PAGE5, TMEM97, SORD, IGLON5, DTNA, NAV1, PKP3, PCDHGB4, MRPS15, B4GALT5, MAGEB1, EPHA2, HEXIM1, GLIPR2, RET, ALDH3A1, TARBP1, CLDN19, MPZL1, SLCO4C1, NBDY, PLS1, FBXO10, DENND3, WNT7B, DMTN, ZNF595, KCNQ5, AIFM2, TM2D3, TNFRSF10C, MACROH2A1, PNMA5, CAT, E4F1, MDGA1, DTL, FUBP1, KRT17, IGSF6, ADCY6, ROGDI, IQCN, SMIM22, ANAPC1, DNAH8, OCSTAMP, PCDHGB3, ABCB10, ZFP36L1, TCF23, SPTBN1, COPE, TMEM119, NT5E, TMIGD2, WWOX, SPTBN2, CNKSR2, ZNF432, XBP1, KLHDC8B, RAD51D, ADGRG1, ZYX, PRAM1, CYFIP2, JAML, SUB1, PRIM1, PCDHGA10, ZNF366, SLC43A1, DYRK1B, CTF1, RASGRP2, PIK3R6, DLG5, MTSS1, MPP3, PPP1R16B, ABCA10, COX7A1, MYBPHL, TMEM127, EXOSC8, TICRR, TGFA, AXL, CYB561A3, BCL11A, HMGB2, DGKH, TEX15, PCDHGB6, TTLL5, ZSCAN4, PLCD3, GPR18, USP48, GPER1, ADAM11, ZNF514, NREP, CEBPG, PCDHGC3, SLC25A1, PLIN5, INSIG2, MYOM1, CYRIA, CTSB, GPHN, MRPS6, MATK, GPT2, NUCB2, RSL24D1, STARD4, SYN1, ACP2, H2BC4, ZNF772, ERICH1, PIK3R2, PIM2, NUCKS1, SPINT1, GABARAP, SCHIP1, SLC37A2, CFP, COL4A2, RASAL1, ATP1B1, NDRG2, PDIA2, PUS7, TNRC18, MTM1, CLSTN3, MSH5, ACE, LRRC59, SASS6, PDK1, PRDM8, PROK2, STARD9, NUDT8, FAM219A, SNRPA, KDM5B, EBP, FZD3, SLC67A1, GBP5, PUS1, TKTL1, ARRDC5, PPP1R1B, MT1G, MVD, MCM6, OIP5, MSH2, SNRPF, SIGLEC14, MORC2, H2AJ, RAP1GAP, PLXNB1, SYNPO2L, BTBD2, FAM8A1, LAMB3, CLDN5, ZNF302, RABAC1, CD72, LILRB4, CENPU, NAMPT, KRT81, SMC4, IFI6, CENPW, LRRC58, IGDCC4, SH2D2A, NCF4, NSDHL, HMGB1, NEFH, MIF, SLC38A1, ABCD1, LXN, RUVBL2, ASAH1, NXT2, DAGLA, SLC11A1, TAX1BP3, SLC25A36, PIWIL2, AEBP1, MTHFD2, PRDM10, YEATS2, CKM, CBX5, SLC26A9, C3, OAS3, LIN9, FANCD2, FADS1, SRP72, ITIH4, AGPAT3, BAIAP3, TBC1D3F, UROC1, EPAS1, XPNPEP2, PABPC1L, CD33, MT1H, PCDHGB5, KIR3DL2, ZNF264, FCGRT, TCAF2, MIMS1, BCL6, IRX3, SEMA4G, SLC30A3, IPCEF1, MKRN3, PPARG, KIAA1614, GNS, THBS1, SH3PXD2A, SMPD3, SIGLEC10, ADRB2, TFB1M, ZNF274, ICAM4, SLC13A5, SEMA6B, HAL, PCLAF, ESAM, SELENOM, TIPARP, SRPK1, MPST, NTN1, GRN, ZFYVE28, NTNG2, TMPRSS9, CEBPD, ADM2, OXCT2, SLC22A4, ZFR, PANK1, SLC14A1, WDR13, FPR2, IL2RG, VSIG10L, EPS8L2, VN1R1, LSM8, HPD, SLC43A2, STARD10, UHRF1, LPIN1, MS4A7, CEL, CD14, LY6E, FPR1, TDRD9, GAPDH, CPT1C, SKA3, JUP, NSMF, ARTN, EPB41L2, WDR45B, ABTB2, ABCC1, MTFP1, PHLDB1, NSD2, CPQ, AP1G2, FBXO2, ADGRB1, RANBP1, DAZL, NASP, TMEM156, CCDC159, PDGFRB, TOM1, TEAD3, ACSL3, APMAP, GPR162, WBP1L, OLFML2A, PCDHGA2, CNTNAP4, MAP4K1, HYI, CD6, ZNF229, TIMP1, LTB, GTSF1, GAL3ST2, MAGED2, PLEKHO1, P2RY2, ACP5, SDSL, SLC38A5, METRNL, BORA, SLC8A2, ITGAV, SNCG, FERMT3, PLD3, NCR3, SLC35E4, CTSZ, KCTD9, N4BP1, ADA2, MDM2, IFI16, MACROD1, CCL1, SAPCD1, NMB, IARS1, B4GALT2, DIAPH3, HLA-DQB1, ARMC5, WDR12, RXFP1, PASK, GDE1, SNX21, TRIM22, PTMA, TBC1D30, EEF1A2, BMI1, ABAT, PCDHGA3, PCDHGA1, HOXA11, MMP15, ZNF300, BACE1, S100A16, LACC1, ASGR2, EDA2R, TUBB4A, CRIM1, SPTLC3, MMP25, MEP1A, GMPS, DRC8, FADS2, EIF4A2, NRIP1, ANKRD27, HYAL1, NRBP2, USP35, MVP, AK4, FERMT1, DHRS11, ZNF404, IL24, C5AR2, DAZAP1, UACA, HP, PNLDC1, NME3, FLT3, MGAT3, PTPRS, PALM, ZNF282, TJP3, MAP1A, MPI, TOB1, CD68, PLA2G4C, PDE7A, UBE2F, VSTM2L, CCRL2, CD9, IPMK, FLNB, SEPTIN9, HLA-DMA, QSER1, ACSL4, ARRDC4, DLAT, CCNH, MAFG, QPCTL, YARS1, MGAT4A, FKBP5, CCPG1, MASTL, PITRM1, CFAP92, TTC7B, MSMO1, NFAM1, ZNF532, WT1, PPM1M, GZMM, TMEM132A, SLC22A31, SAT2, DNAAF5, TTBK1, MTBP, SH3TC1, AGT, CILP2, CLMB, ADA, CLEC11A, S100P, CCDC9B, SLC20A1, AK1, OAF, DDX11, SYNGR2, RARG, NYNRIN, MACC1, MZB1, FBP1, TMEM138, ENC1, CHRNE, CLN5, PIEZO1, EIF4EBP1, ALOX5, CAVIN1, ZNF219, DIS3L, ENTPD1, PFDN5, CSNK1G2, SELENBP1, CD3G, SYTL3, LCNL1, TAMALIN, CAPN5, CTSD, GPX3, RAB7B, SASH3, POLR1B, PALM2AKAP2
